Paper: PMC8178219
Source: Rummagene, which extracts columns of genes from supplementary tables. Genes are given as human symbols even where the study used another organism, and not in the table's order.

Column: v1.xml-Table_1-Receptor
Genes (6): TLR9, IFIH1, RIGI, AIM2, IFI16, TLR3
